Paper: PMC11148184 (part 1 of 3)
Gene lists read by software from the paper's tables and supplementary files (Rummagene). Names were converted to human gene symbols, whatever the organism studied; row order is not kept.

Column: 44320_2024_32_MOESM2_ESM.xlsx-Hits-All_hits
Genes (265): TRNAU1AP, DARS1, DNAJC7, RRAGC, MAT2A, EXTL3, DYRK1A, LOXL3, TSEN2, RNMT, CCT7, REL, NF2, SIX3, FARSA, DNAJA2, ELP3, AAK1, STPG4, MCFD2, ELMOD3, HSPH1, NFU1, MBNL1, EEF1G, USP19, PCF11, HTRA2, DALRD3, PRADC1, RAB1A, SETD1B, WDPCP, LAMTOR5, MCOLN2, RPUSD2, CUL3, TPT1, METAP2, PPFIA1, BUD23, ZPR1, TP53, FARSB, RNF181, NUP43, FNTB, POLR3A, ERLEC1, THOC2, RPIA, PDCD10, C1D, TTC7A, INO80B, GABPB1, EIF1AD, SCAF8, PREB, PEBP1, STON1, KMT2A, EXT1, KARS1, TARS1, EEF1A1, NAGK, BMP10, PCID2, DRG1, POLR3C, DDX42, TEX261, LRRTM4, CYP26B1, SUZ12, DYNC2LI1, TTC4, LRRTM1, IMMT, GKN1, AARS1, CCT4, ST3GAL5, SLC4A5, CLHC1, CDC123, SMYD5, TPRKB, TTI1, USP34, RPS25, RHOQ, MOV10, AFTPH, LPCAT4, USP28, VPS54, KCNK12, RPS16, DNAJA1, GOSR2, FAM161A, EXOC6B, NARS1, DDI2, NOTO, KCTD10, ATP6V1B1, DCTN1, PUM1, B3GNT2, TIMCC, PEX13, LGALSL, EPAS1, RUNX1, MEAF6, ALYREF, THOC3, CHAC2, TMEM178A, YPEL5, VARS1, G3BP1, FANCL, TRIP11, SH2D6, BIRC6, MTHFD2, EIF5B, CEBPB, STIP1, ACTR2, C2orf42, MYO7A, PREPL, PNPT1, MXD1, CFAP36, KLHL21, DDX18, PPP1CB, SBDS, PKNOX1, EPCAM, FBXO41, VPS16, SPR, DOK1, CSNK2B, PUS10, VAMP8, MTIF2, ARHGAP29, NXF1, PPP1R8, THOC5, C2orf78, TGOLN2, MSH2, DHPS, KCNG3, KIAA1217, THOC1, RSBN1, TAOK1, CHORDC1, PELI1, FBXO48, FOXN2, ASPRV1, WBP1, DOHH, TLX2, PSME4, SLC35B1, CLK3, NR2F2, ANTXR1, EIF3I, MRPL53, FBXO42, TRAPPC3, DQX1, MRPL35, SEMA4F, MCEE, SFXN5, NDST1, ZC3H15, RUVBL1, CEP68, LHCGR, SP2, CNOT9, ATOH8, NOP56, THOC7, RAB11FIP5, NSF, CD207, HARS1, EIF2B5, DUSP11, XPO7, NAT8, DGUOK, EHMT1, NCKAP1, CRIPT, GNLY, PRKCE, PRMT1, CHEK2, GTF3C1, EIF2AK3, THNSL2, MTOR, CD8B, NRP1, CBLL1, TMSB10, ATXN3, OTX1, THRAP3, UGP2, DOT1L, SLTM, RETSAT, RTKN, AMOTL2, CCDC85A, IARS1, ATM, NXT1, EGR4, HSPA8, YARS1, PTCD3, MRPL19, TRAPPC11, SNRNP27, TTC31, SLC39A7, ELP5, ODF2L, C2orf81, HSPA5, TSEN54, SNX1, DYSF, GKN2, FBXO11, PROKR1, GCFC2, MOGS, TRAPPC4, CLEC4F, APLF, EMX1, CLP1, TP53BP1, WDR76, ZNF638

Column: 44320_2024_32_MOESM2_ESM.xlsx-Hits-Unnamed_1
Genes (546): NDUFB7, MED18, SS18L2, RRP9, SLC25A28, TMA16, PSMD4, RUVBL2, PSMA6, PSMC6, RPL30, INTS3, LYRM4, TUT1, C18orf21, WDR55, POP7, NCAPH, WDR82, ESF1, NOL12, TOP1, NUP54, COPS5, RPL11, NUDC, CENPI, THAP12, RPRD2, BRIX1, NUFIP1, DDX55, CNOT11, ZNF236, NUDT4, RPA2, RPL10A, LSM7, PSMA1, EWSR1, RPL27A, SNRPD1, PSMA5, MAK16, WDR12, PLEKHG2, RNGTT, RPL23, PRPF40A, ZNF407, ZNF574, TTF1, PFDN6, C3orf38, PDCD11, NUDCD2, PSMD12, ILF3, PRPF38B, SETD1A, HAUS1, PHF12, KDM5C, TUBB, DHX9, DDX46, POLR2B, SMARCB1, CENPN, NVL, POLR1G, NDC1, COPS4, RAB34, NDC80, TEX10, NOP53, RAD51B, TXNL4A, WDR18, HUWE1, PPM1D, CNOT4, RPLP0, RCL1, USP47, XRN2, RANGAP1, AURKA, PSMC1, AFG2B, HNRNPU, PSMD2, NUP155, GABPA, LSM12, POLR1F, PPIL2, TCOF1, RPL27, PPM1G, HAUS6, GNL3, PSMB5, RPP30, CDC26, PDCD2, ZNF622, MEIS3, RPSA, BRAP, USP10, NSMCE4A, TPX2, AFG2A, UTP20, OTUD5, RPL13A, NLE1, TEDC1, SYMPK, NANOS3, TAF1B, TBCC, MED8, SPOUT1, ZCCHC8, MAD2L1BP, ILF2, VCP, DDX24, UTP23, ATF7IP, CPSF3, PIAS3, DRD5, USP5, ZNF595, ZBTB11, DDX51, INTS6, CALR3, MAU2, VHL, NOL6, CENPM, SF3A3, PSMB7, KHSRP, NOP10, RPL8, MORC2, HNRNPL, CCT5, RPL7, SRCAP, POLR2F, DDX21, BYSL, HERC4, SAFB2, COPS8, MIDEAS, ELL, BRF2, RNPS1, RNF126, CIAO2B, URB1, TAF7, POLR2I, PSMB2, MPHOSPH8, RRS1, INTS9, DDX11, NAA25, TBCB, PNN, POT1, PSMD13, RPS3, REST, USP7, NOP58, GPS1, TSR1, C19orf53, PSMD11, ZFX, EIF3F, LSG1, ERCC2, RAD1, DDX56, CFDP1, SMC3, RPL28, TAF1A, RPL13, NSMCE1, TAF1D, MAGOH, DHX29, RB1CC1, SNAPC3, EIF2AK4, SCGB1C1, ISG20L2, NDUFA13, HAUS4, EXOSC1, MORF4L1, PPP2R1A, NUP85, PAK1IP1, SF1, RPL38, RPP25L, NAT10, CNOT1, SMU1, RFC5, CSTF1, PWP2, TANGO6, TUBE1, HSP90AB1, CCAR1, HEATR1, RPF1, CCNH, COPS2, PPHLN1, BMS1, CPAP, INTS2, NHP2, ELOB, PSMB6, BRCA1, RPS2, INTS7, TECR, NOL8, UBA1, SSU72, DUT, HJV, EIF3E, PSMA7, TBL3, FLYWCH1, GNL2, TEDC2, RPL36, DKC1, SHQ1, AAMP, WDR46, IMP4, URB2, NOC2L, SAP18, AHCTF1, PPP2CA, FAM32A, UTP4, PELP1, CCNK, NUP93, SOD1, RBBP5, RPL18, SKA3, FDX2, RPP14, GEMIN5, SART3, UTP15, NOLC1, DDX54, SETDB1, MDM2, NSMCE2, DIS3, MTREX, PSMB1, RPP40, BANP, NAF1, CPSF2, UBR5, POLD3, CDC20, NOM1, MED26, WDR5, UBE2T, MCM3AP, PSMD8, GGNBP2, NTAQ1, ERCC3, WAPL, SNUPN, LEO1, RPS21, PRPF38A, TUBD1, INTS4, HYPK, DDB1, SKA2, NPLOC4, RRP7A, HAUS3, TIMM29, SURF6, PAQR4, MCMBP, TIMM22, COPS3, RAN, CIAPIN1, RPL31, DDX27, ICE2, MRTO4, METTL3, CDC23, UTP6, CELF1, UBE2I, DHX37, DNAJC9, PKMYT1, ZNHIT3, WDR25, KLF16, VIRMA, DHX33, UTP25, LSM5, MED20, DDX52, TOP2A, AKIRIN2, IPO11, PSMA4, RPS5, DDX10, FNBP4, RPL4, RAD51D, TASOR, TRAIP, BOP1, HAPSTR1, GTPBP4, MGA, LSM2, HAUS8, EXOSC8, PSMD14, NOP9, UBE3C, DDA1, EXOSC3, CRNKL1, ABT1, PUM3, WDR74, SRP19, IPO7, SUPT6H, MDM4, CTR9, GNL3L, ELOF1, RRP1, PSMD7, UTP14A, RPL18A, POLR1H, TBP, NCAPH2, GPN3, INTS8, SSBP4, WDR36, NEDD1, TUBGCP5, HSPA14, RBBP6, ABCC6, MYBBP1A, PCNA, YTHDC1, EXOSC7, BAG6, GTF2H1, CDAN1, FSAF1, NIP7, DEXI, SF3B3, UBE2S, DSCC1, NOL11, DNAJB1, HNRNPK, MED11, DBR1, SNRPD2, PTBP1, EXOSC5, GTF2A2, NOC4L, DHX15, LAS1L, RPAP1, DDX49, SAE1, FTSJ3, PSMA3, APEX2, LIAS, ACTR10, KIN, PSMC2, SDAD1, NOP2, UTP3, WDR77, COPS6, ZNHIT2, RPL14, CFAP298, RRP15, TSR2, ANKRD17, CEP120, SUPT16H, CFAP20, RPS11, SMC4, CPSF1, RTEL1, PLK1, CPSF4, PRPF4, NOL10, PALB2, GTF2E2, NAA38, KIF18A, TCP1, NSMCE3, LSM3, SRFBP1, RPLP2, RRN3, BRCA2, GRWD1, PRMT5, CUL2, CEBPZ, PSMD3, NCAPG, TTC27, RIOK2, EIF4A1, PSMG3, EXOSC2, NUCLEOLIN, MEPCE, EXOSC4, PCBP1, RPS19BP1, FAM50A, RIC8A, NUBP1, HINFP, ALDOA, CIAO3, AATF, PSMC5, RPL35A, NAA50, NONO, CDC45, SNAPC2, RRM1, XRCC6, PSMC4, CDCA8, XPO6, BCCIP, SUGP2, POP5, INTS11, CCT3, DNTTIP1, NOP16, SNAPC4, RPF2, TAF1C, POLR1D, POLR2L, STRAP, HDAC3, DCTN2, SMC6, PWP1, CHMP7, PPP4C, SUPT4H1, IPO13, DCLRE1B, SKIC8, PSMB4, POLR1E, NUP50, CIRBP, ARMC5, NOL9, SRRD, TIMM44, POLR2E, FBL, NUDT21, NOP14, RPL35, RPL3, HNRNPF, ARMC7, RPP38, EIF4A3, TRIR, WDR73, NOPCHAP1, CDCA5, NOB1, POLA1, EGLN1

Column: 44320_2024_32_MOESM2_ESM.xlsx-Hits-Unnamed_2
Genes (23): XPO1, RPL12, POLR1A, ZCCHC9, WDR33, WDR75, POLR1B, RPS9, RPS19, NGDN, IMP3, UBTF, WDR43, PES1, RPS13, MPHOSPH10, NACA, CSNK1A1, WDR3, SBDS, DNTTIP2, RPS15A, NAA10

Column: 44320_2024_32_MOESM3_ESM.xlsx-SuppTab2-BioID-SingleExplore-PreyGene
Genes (2395): HSPA4, BARD1, MAPRE2, KIF20A, RBM14, HSPB1, SAMD4B, TNKS, ITSN1, ANK2, IGF2BP2, GEMIN4, ACIN1, FANCM, RBL1, FARSA, GADD45A, RPS26, CENPF, LRRFIP1, UTP14A, AHNAK, DYNC1LI1, MCM10, BRCA2, NACC1, PHB2, TUBB2B, DGCR8, RELA, MDC1, NFATC3, NR2C2, CPNE5, COPRS, RPS6KA5, PAXIP1, SPTBN4, CCT7, CDCA8, MSH2, RABGAP1L, ZNF703, RIF1, SRPRA, INTS4, CPNE3, IPO8, PALM2AKAP2, THUMPD3, KRT77, EIF3L, MTMR6, GTF2E1, SYNRG, ELF2, PRR14, PRKAG1, BCORL1, KIAA0586, PC, BAZ2B, HAUS6, GPALPP1, MCCC1, LARP4B, PSME3, POC5, NFRKB, GGA2, NSFL1C, HINT1, EGLN1, MIS18A, WAPL, SKP1, EDC3, MAGED2, NVL, GTF3C5, SMARCC1, POTEE, PRPS1, BMS1, PTPN14, KAT8, C9orf78, DCAF5, JUN, HLCS, SIRT2, NUDCD3, POLR2C, ZFR, H4C11, NPEPPS, CMPK1, PTBP1, PPFIA1, RNF169, MEF2A, TUBB4A, REPS1, CCP110, TOP2B, YY1AP1, PFN1, RPL21, BLVRA, CLSPN, SEC16A, JPT2, SH3BP5L, EIF3C, BUB3, SLC27A2, MON2, PAXBP1, TSEN34, RPS25, TIAM1, ELAVL1, ZNF326, ANKHD1-EIF4EBP3, PRKAR2A, PSMC2, PPP4R3A, MAML1, CNTLN, GOLGA2, ARF4, PSMD11, RPTOR, POLA2, ZNF746, KPNA2, BCLAF1, RPL23, BAZ2A, NEK2, C1orf52, ZHX3, TDG, SNRPE, LMTK2, CAPZA1, SHTN1, CFDP1, UBN2, XRN1, ADAR, RPS11, PDLIM1, MLXIP, FOXK2, CDKAL1, SMPD4, TTC1, IPO5, FRYL, CAMSAP2, CREBBP, EIF3G, CUL7, CTTN, LASP1, FNIP1, GOPC, NUCLEOLIN, TASOR, TRIM37, SRRT, SRP68, NCAPD3, EEF2, FOXC1, TRIM27, LARP1, FIGNL1, MBD3, TSR1, ZNF675, CKS2, LIN54, SNAP29, NFKB2, ZNF629, AASDHPPT, EPS15L1, INA, WAC, RBM11, MORC2, LIG3, CDK2, PTPN9, FLAD1, UBA52, RSL1D1, GPBP1L1, POGZ, LDHA, HSF2, VARS1, THRAP3, HDAC6, XRCC6, NME1, TAB2, GBF1, SMARCA5, MSH3, ZMAT2, WDR26, NEDD1, SUGT1, TTC14, ARHGDIA, SKIC2, ZNF516, AKAP1, CNOT11, EEF2K, PHGDH, DNAJB1, PHF10, YARS1, EPPK1, SPAG9, CCT8, COTL1, CSNK2B, GADD45B, MSH6, RPL5, AAGAB, EIF2D, RGPD8, IBTK, CASP8AP2, SNX9, ELAC2, RNF20, TUBGCP2, ZFAND3, HROB, KIF23, CANX, ARF5, IQCB1, CBX2, TAF15, RPL13, CNN3, CPSF7, RBBP6, DICER1, HNRNPA1L2, DDX41, PSMD1, TOPBP1, HTATSF1, ETF1, BLM, CNOT12, SEPTIN2, RPS6, PPP1R15A, MAPRE1, ARFGAP3, PEX5, PPP1R9B, PRIM2, POM121, DENND4C, FLNB, CASP3, SERBP1, NXF1, UTP18, LEO1, YAP1, MCM4, FXR2, RAD50, MACO1, OSBPL10, ZBTB10, ELP1, E2F7, CAST, BRD4, SSR4, ZBTB33, MCM5, LCP1, ARID4B, EIF4ENIF1, RBSN, RBM6, SLFN11, GMNN, SKAP2, YTHDF1, EFHD1, STT3A, WARS1, ARFGEF3, CDC5L, ZNF714, ANGEL2, CSE1L, HSPA8, SRPK1, CEP192, COG1, MORC4, NEDD4L, PEG10, NCOA6, SUMO1, TBC1D8, CRNKL1, APC, RBMXL2, CNOT3, WDR11, SHROOM3, DDRGK1, GNL3L, CTDP1, HSF1, CWC22, UBR4, ZNF598, KNOP1, JUP, DDX10, STRIP2, TRIM26, RPS6KC1, DDX42, COPZ1, HNRNPD, NCAPH, PKM, RAB3GAP2, KIF5B, H1-2, GLYR1, PYGB, BCAS3, RANGAP1, DNM1L, SETD5, ELF1, UHRF1, NOPCHAP1, CDK11A, RABL6, SENP3, UPF1, ZFYVE9, PMS2, ASXL1, GAS2L3, NRBF2, SH3RF1, NUP98, CORO6, ARHGEF10, SMAP2, PFN2, TAF4, SETX, KAT14, EML4, BCR, DYNC1H1, ILF3, MPP1, MED12, UFD1, EIF4G3, PDCD6IP, KIF1B, ZNF592, LDHB, TAF5L, ZEB2, MAP4K5, MIA3, PABIR2, TMEM33, SPTBN1, NDRG1, SRP54, SEPTIN7, CSDE1, PICALM, ZFYVE16, EAF1, STAT1, ZEB1, ANKRD11, ZNF106, MYH9, GORASP2, CAPRIN1, EEF1D, BACH1, GAPVD1, CCDC6, RARS1, AKAP8L, ZMYM1, ESF1, ATRX, PCLAF, TNRC6B, CSTPP1, PML, YTHDC2, MTUS1, DHX38, OGT, CPSF3, EIF3A, NUP107, ARID3B, DUT, EIF3J, SRSF5, FERMT2, OSBPL9, POLDIP3, DHX36, RRBP1, RAB6A, SNU13, GPATCH1, PJA2, RUVBL1, RBPJ, TANC1, BBX, VDAC2, CLTC, PKN2, BAIAP2, TPRN, HUWE1, WNK3, TXLNG, SCYL2, CHD8, CSTF2, ECPAS, SPECC1L, ALMS1, PTPN23, AKAP12, EXOC3, PCCB, SF3B3, USP36, BTF3, SIN3B, PSME3IP1, IQCC, ZNF148, AZI2, CAMK1D, ANLN, FAM32A, CEP85, RACK1, COG3, TTC28, MEF2D, BRD9, EIF5, DDX21, DOCK4, HOXA13, DDX6, ZBTB39, MRTFB, MAP1B, DBNL, DDX20, ZNF711, ZC3H14, SMN2, NOTCH2, ANKRD26, SCYL3, WDR3, CHERP, CAMK1, RBM15, DOP1B, CGNL1, BAZ1B, APBA2, LYPLA2, CRACD, TRIP6, EIF3CL, GPKOW, EXOC4, LRRC41, PEAK1, RECQL5, AP2B1, TRIM33, VAPB, DIAPH3, ZYX, MARK1, PRKDC, TACC2, CIZ1, PARP1, AFTPH, MED6, TPR, SEPTIN9, ATP2A1, CORO1C, FHL1, PALLD, WWOX, CCDC25, KDM1A, ZNF546, KIF18B, CCT5, OCIAD1, FHOD1, TARS1, CSN1S1, FAM135A, STAG2, ZBTB40, RABEP1, IFIT5, TES, CBL, KIF18A, CDKN2AIP, CHMP7, NFATC1, UCHL1, SETD2, RPL28, PPIE, ESPL1, ATG2B, HM13, VCP, VCL, TBC1D15, RELCH, BSG, PAIP1, KIN, SEC24B, PXN, EFL1, NUFIP2, THOC2, IFT20, SCFD1, FKBP5, H2AC19, TPM1, ARID5B, ABCF2, TAB1, NAMPT, CAMK2B, RPL36AL, SCAF4, AP1B1, RPL38, SNRNP200, ARHGAP21, NUDT21, TEX9, KIDINS220, PPP1R15B, GTF3C3, CNOT10, SATB1, LRWD1, CORO7, VPS25, RTEL1, ZNF644, WRAP73, BAP1, GRIP1, PPARG, NME2, DLG5, HNRNPA2B1, BLTP3A, LZTS3, BAIAP2L1, ELOC, TUBAL3, XRCC4, TANK, TESMIN, RCC2, SCML2, LIMCH1, PHF6, DIDO1, RBM5, STRN4, ATP6V1A, MED25, PSMD6, CCDC174, TAF6L, TMOD3, MYO1B, ZNF384, DNAJC8, GTSE1, FAAP20, ALDH18A1, WBP4, KRT8, SRP72, CDCA5, NR3C1, RBM33, ACTB, CLCF1, EPB41L2, PTPN11, EEF1A1, INTS12, RPS16, ZNF281, HMGB1, EIF5A, CBX1, UBE2L3, ZC3H11A, PCYT1B, SLC25A3, MAST4, DHX37, CKAP2, DDX52, CWC27, USP24, RPL18, TSHZ3, MAD2L2, UNK, GRB2, NACA, KPNA3, USP1, GSR, RAPGEF6, MORC3, COG7, YTHDF3, CCDC22, CGN, KBTBD6, DYRK1A, NSD3, PAK2, CLTCL1, RASSF5, MED27, KPNA1, MYO1D, ZNF207, ARFGAP2, DHX16, DPYSL3, MNX1, STAM, KRI1, APBB1, ANXA2, UBFD1, EPHA2, DDX50, POLR3C, CEP44, AKAP11, CRK, NAV1, INCENP, WIZ, SACK1G, NUDT5, PIK3C2B, DROSHA, UTP4, APBB2, EPN1, C10orf88, MITF, LRBA, ZSWIM8, SRCAP, HELZ, NCOR1, DHX15, MGA, RPS27, RPS8, RPL7A, TACC1, TDP2, RPS10-NUDT3, NUP58, CAMSAP1, WDHD1, PRDM2, INTS14, ATG2A, EPC1, NRIP1, PI4KA, MECP2, SFXN1, RHEB, RIMBP3, NUCB1, HLTF, TRIM9, PRKAA2, HSPA9, EIF3F, DDX17, TTK, BOLA2, TSNAX, ELP4, DNAJC7, USP14, TRIM56, NCAPG, PFDN5, RSRC2, KNL1, DSG2, CTNNB1, PPIL2, VPS54, PPIL4, ATG3, SLAIN2, PHF21A, PTK2, WDR45, EXOSC10, SET, USP22, NOL9, IKZF3, HOXD13, SUMO2, SUGP1, RPAP3, PSMC5, DACH1, CDK16, CHORDC1, WASHC2A, WDR44, ISYNA1, TOP2A, GPN1, TCP1, RASAL2, RING1, PRDX4, SLC1A5, VPS51, PHACTR4, RAPH1, ZMYM2, SRSF9, EIF4B, U2AF2, UQCRC1, ANK3, PRKAB1, HGS, PATJ, SH3PXD2B, BRAP, RFC4, RPA2, PRPF18, POLK, GOLGA5, CHMP5, TPD52L2, PPP2R2A, XBP1, SRFBP1, STRN3, GOLGA3, TJP1, XIAP, FLYWCH2, PSMD3, NAE1, TRAF7, EIF3K, XRCC1, PLK1, NASP, RBM25, TANGO6, ADD2, TUBB6, RNF40, HNRNPA1, LTV1, TIPIN, DRG2, PDCL, VRK1, AFDN, CIC, LIMA1, HNRNPLL, AGFG1, NSRP1, PIAS1, ZNF146, TRIR, PITX2, PARD3, DLD, CLINT1, ZKSCAN3, PPP6R1, CTNNA1, RIOK1, MCM3AP, NUP205, SKA3, FOXM1, EIF4A3, TONSL, ZNF574, HDLBP, ERC1, ARHGAP35, POLE, ADSS2, SH3KBP1, RFLNB, BACH2, EPS15, TBC1D2B, CFAP298, RAE1, HNRNPF, DCTN1, CUL9, SF3B1, NOSIP, AHCYL2, DTX3L, NAA10, CEP152, CSTF2T, RPLP2, PRDX3, YJU2, STAT3, RNF216, CDK1, PHF23, SLC25A11, UBE2D3, PFAS, NKTR, YY1, UBP1, BAHD1, ACOT2, SCIN, KIF2A, SYAP1, SUGP2, CYFIP2, ATAD2, CKB, TXN, TUBB, YKT6, SOX4, SHC1, BRIX1, IVNS1ABP, SF3A3, HSPD1, EDC4, HIRIP3, SLC25A10, MARK2, CFAP44, CABLES1, PPHLN1, STK3, OBSL1, RNF113A, DIS3, WIPI2, SNW1, GSK3B, HNRNPH1, PSMC1, CAMK2D, PCNT, ZWINT, PRUNE1, EDF1, EIF2S1, UNG, ABLIM1, NHLRC2, ADD1, ATG4C, FBRS, RPL9, CDC20, TCOF1, TIMM50, RPS21, SCRIB, PCBP1, AFF4, HIPK2, NOP2, KIF7, DRG1, TENT4A, ENAH, CEP170, HBS1L, ZNF622, MEN1, IKBKG, RRM2, PUF60, STX5, SETD1B, MYO1C, STUB1, TRIM25, PRPF8, ESRRA, CDCA2, RFC5, TUBA1A, SYF2, CHAMP1, EME1, GSPT1, SYDE1, ZZZ3, MTMR3, GART, KRT79, BRCA1, SAP130, DDX39B, DDX1, PTGES3, GIT1, ZDBF2, KIF1A, BCAS2, PPWD1, SBNO1, EIF2S3, MAP4, NUMA1, TAF1, POLA1, PIKFYVE, WDR43, CCSER2, ECD, GTF2F1, KRT19, GAB1, EIF3M, H4C15, USP7, SSB, MTMR14, SRM, SLC25A5, GCN1, RNF111, LENG8, PGAM2, FUS, SLC25A6, EMSY, RBM10, FBXO42, CHMP2B, MIS18BP1, SUZ12, XPOT, POLD3, TPX2, RAD51C, POLH, KMT2A, DNAAF2, KDELR1, PPP1R12A, PAWR, RAB11FIP5, HSPA5, ACLY, RPS15A, FUBP3, CARMIL1, H2BC18, AHNAK2, IRAK1, PCYT1A, CLNS1A, ALKBH5, NUP93, DCAF7, ABCF1, ALYREF, SKA1, NCK1, GSK3A, DHX40, ZBTB35, KHDRBS1, NFKBIE, PLPBP, SRSF11, CUL4B, ZNF451, SLK, SMAP1, SURF4, STX3, DVL3, RALBP1, GNL3, KRT9, STK24, IRS4, CDC37, DTL, PLS1, HACD3, TFAP4, CDC23, TP53BP1, RANBP3, NUF2, OGA, TSC1, CTNND1, KRT14, MFAP1, ZRANB2, GIT2, VPS53, PLIN3, ZNF280C, TFAP2A, AP3D1, KRABD3, OFD1, KIAA1191, FAM193A, SART3, RPA1, NELFA, SNX4, SECISBP2, USP11, FTO, ALDOA, ANKRD28, EP400, SPAG5, KEAP1, CSNK1E, SLC47A1, MLLT6, CWC15, GCC2, PRMT7, RBM48, MVB12A, CCNK, RPL3, TOP3A, TUBA1B, DDX39A, PDLIM7, MAP7, KDM5C, SCAF1, PHF8, HSP90AA1, PDCD4, TSPYL1, PHKA1, RPL10L, WDCP, CCNA2, NCBP3, DOT1L, SLC3A2, PRR14L, NUP62, CWF19L2, PALD1, DVL2, HMCES, GRIPAP1, YTHDF2, DTNA, WDR62, KHSRP, PPP2R5D, KIF20B, SMARCE1, ATF7IP, SIN3A, SYNCRIP, USP34, TFCP2, SLBP, RBM20, FOXK1, ABI1, SARNP, BICD2, DFFA, STK4, VPS72, PIP4K2A, PAN2, TNPO1, PROSER2, SPEN, C9orf72, ANKHD1, WBP11, KIF2C, SAFB, PPP3CA, IARS2, ZMYM3, RABGAP1, NISCH, PPP4R2, BRIP1, KNSTRN, RAI14, IGF2BP3, NR1D2, CDT1, DDX19B, PPP1CB, STK38, AHCTF1, RBMX, IFT74, LSM14B, AHSA1, CACYBP, AARS1, PACSIN2, SF3B2, PGRMC2, TWF2, STMN1, TRIO, GTF3C1, UBAP2L, SEH1L, CASZ1, PSMC3, ZMYM6, CC2D1A, WIPI1, TP53, HIVEP1, HNRNPUL1, DAB2, ADSL, ARL2, FMR1, QSER1, PES1, PEBP1, CSRP2, EHBP1, TUT4, NOP58, H3C7, AP3M1, OLA1, NKX2-5, RPS10, RANBP1, RPN1, BAZ1A, XPO5, ATP2A2, WDR36, ATP5F1B, MB21D2, STEEP1, ZNF257, BCCIP, CHD7, DDX31, ERC2, ZNF518B, GTF2A1, LARS1, SLX4, N4BP2, KANK2, CLASP1, MAPT, SNRPD2, CALD1, STAT5A, DDX56, MAGED1, ARID2, MMS22L, PSMD4, SF3B6, PSMA4, BCOR, SNX1, GOLGB1, EIF4H, DDB1, MED15, RIOK3, DDX46, SASS6, CCDC85C, TBC1D10B, NUMB, PLEKHA1, RUFY1, RASSF8, MTMR1, EIF2S2, CDK7, NCKAP5L, EHMT1, SRP14, ACACB, NAA50, POLR2A, CLIP1, RAD51AP1, HIPK1, NFATC2IP, PSMG1, LEF1, MACF1, TLK1, HPRT1, JUND, FBRSL1, TELO2, CEP170B, SUB1, ESYT1, ZNF273, SVIL, NONO, SULT1A2, SUPT5H, PCM1, ASNS, UBN1, SOX9, ENO1, ASXL2, VIM, VPS50, TUBB2A, ERCC4, ATP1A1, ELOA, SLC4A1AP, LRRC42, ATXN2, LRSAM1, BAG3, CORO1B, PSPC1, PLS3, ABCD3, RPS3, PRPF31, TCERG1, CDC27, KIFC1, MED13, CCDC50, CAPZA2, STIP1, PPP1R13B, DAXX, SHCBP1, COMMD8, CKS1B, KIF2B, USP9X, WNK1, PRPF40A, CTBP2, CBS, TSR2, RPAP1, USP10, ATF3, DPYSL2, SGO2, PSIP1, QARS1, ERCC6L, SGO1, RPL27A, SERPINH1, EP300, POM121C, COIL, RFC1, ST13, CEP131, SDE2, DENND4A, ILKAP, C12orf57, MYBBP1A, HNRNPK, HDGF, HSD17B10, CRKL, RGPD6, LRIF1, ENTR1, EIF4G2, PELP1, TAF3, DBN1, TRIM24, KRT5, KPNA6, DNAJA1, ATAD5, SNCA, HIRA, ZNF608, UBA1, FKBP4, AIP, MCM6, RIPK2, RNASEH2A, FAM111B, TUFT1, KIF13A, NOL8, RPL7, CYFIP1, WDR70, GNAT1, INF2, CPSF6, LSG1, ARAF, MCMBP, GCFC2, TPD52, RTN3, R3HCC1L, TFEB, WEE1, DDX5, TTC33, DIAPH1, PRSS2, MYO9A, CABIN1, ELP6, CIP2A, CDK12, RBBP8, INPP5F, RBMX2, VDAC3, JADE3, CKAP5, GPATCH8, NCOA3, FOXO1, EPS8, HSPA6, CACTIN, PAICS, CHD3, NDC80, CRTC1, C11orf58, TECR, TBCB, PYM1, PA2G4, HDDC2, KLC1, PPP1CC, MYH14, ZNF507, UBB, LIN37, MTCL2, DPYSL4, MRTFA, GLRX3, IGF2BP1, ZMYND8, ESS2, GATAD2A, RNGTT, AASDH, E2F3, MAP3K21, PRKAA1, MAX, SALL1, HNRNPA0, SRGAP2, NFIL3, IPO7, DEAF1, TPT1, NCOR2, FANCI, VCPIP1, PRRC2C, SRRM1, YLPM1, ARHGAP32, L3MBTL3, PPP1CA, PRMT2IP, PUM1, ARHGAP17, KANK1, PSMD12, SSH2, AFG3L2, FLNA, PRDX6, ZNF428, TMPO, RPL24, FBXO5, SMARCAD1, GARRE1, OTUD5, NAA30, PEA15, PTPN13, MBD4, CENPB, CHD1, MYO5C, HNRNPR, HNRNPCL1, HAUS8, ZBTB9, RPLP0, ERBIN, FSAF1, OSBPL11, RGPD3, BUD31, MDM4, STAM2, DHX29, AURKA, TEAD2, THOP1, ZNF8, KRT2, SENP6, GNAS, RUFY3, ARHGAP12, ZNF217, ACOT1, FEN1, NPM1, PHB1, ATP5F1A, DDX3X, ZNF180, PASK, NPLOC4, RPS9, FAM114A2, PPP1R2, HDGFL2, LLGL1, FAF2, PRPF3, RAN, PDAP1, UTP25, TOX4, E2F6, KIF15, YWHAZ, CCNB1, HEATR1, NUP214, DYNLL1, E2F8, ANAPC4, YEATS2, UPRT, SBNO2, PRSS1, RBM23, TRIP11, PAK4, UIMC1, CENPH, NUP42, PDCD11, SUPT16H, SH3GL1, RBBP4, TFDP1, TAF7, FLI1, PSMC4, NR2C1, ANKS1A, NEK4, CPAP, ZCCHC8, CAP1, PPP1R10, CPEB4, BORA, ABCF3, NCOA5, SDF4, NIPBL, PGAM5, CENPC, ZNF534, HNRNPL, MDM2, TUBB4B, ZNF619, H2AC8, PRDX2, G3BP1, PHAX, IRF2BP2, DDX11, RREB1, KIAA1143, ZNF362, ATXN10, HOXA10, HNRNPM, STAT2, DNTTIP2, NUDT19, TDRD3, SQSTM1, RPAP2, PGAM1, RRP15, UBE2D2, TBKBP1, TP73, RCOR3, AAMDC, RPL17, EZR, SYMPK, KDM3B, CCNB2, GPBP1, BPTF, SF3A1, EIF2AK2, NUP188, DLGAP5, USP16, DNAJC17, ARHGEF16, PSMC6, RIC8A, ARHGEF12, RBBP7, GMPS, NDUFA8, CFL1, AVEN, DHX8, RBM28, PSMD13, GDI2, ECT2, PFKP, KRT1, ARHGAP29, SNX6, SEC61A1, SUPT6H, PFKL, SSRP1, USP15, RSBN1, OSTF1, BANP, ATXN2L, LRRC40, ZNF609, ZSCAN18, ZNF830, RPL19, CEP43, RBM4B, SEC23IP, PAPOLG, SIPA1L2, CHD5, YEATS4, GLCCI1, NELFCD, ZNF267, PARN, CMTR1, SMARCA4, RAD21, PRCC, TCHP, PCBP2, LUC7L3, MCM3, RB1, NAF1, CHMP4B, SH3GLB2, WDR41, RSBN1L, RPGRIP1L, SART1, LRRC59, C19orf47, FIP1L1, DDX18, SNRPD3, MTDH, CCNT1, ICE1, MAP7D1, KDM3A, LMO7, SYNJ2, VBP1, RPL6, WDR33, TIPRL, ANP32E, KDM5A, CUEDC2, ABL2, SP2, E2F4, ARID1A, NCKIPSD, TAF6, ASPM, TTC4, MEPCE, KMT2B, ZGRF1, EFHD2, COPA, PSMC3IP, RDX, GAPDH, CRYBG1, DOCK7, PTPN12, BABAM1, MTREX, DNMT1, NUMBL, ZNF85, SRPK3, TCF7L1, XAB2, SPAG7, MECOM, RTN4, NDEL1, DCP1A, ARL6IP4, NAA15, RSF1, ANAPC1, SF1, ZC3H4, RPL13A, NBN, KDM2B, BUB1B, PARP4, PDCD2L, AP3B1, SMC4, S100PBP, CDCA4, ZNF367, PLRG1, NUP88, WRN, CCDC88A, ORC2, PABPC4, NEK9, CNIH4, MYO1E, NCK2, ARF1, UBXN7, SFSWAP, CTNNAL1, OBI1, RBM22, MASTL, CEP97, RPS3A, KTN1, TRAP1, ERICH1, SUMO4, PUS7, UNC45A, RNF8, ZNF136, LSM14A, FNBP1L, HSPA4L, TNIP1, GTF2E2, PNN, NEK1, RFX7, DDX24, CTR9, CBX4, HAT1, LMCD1, TXNL1, RPL18A, ZC3HC1, RAB11FIP1, IRS2, PCF11, SMC1A, ESYT2, KIF5A, EPB41L3, INTS11, LTN1, CPNE8, DSP, ZNF92, CTPS1, JMY, ZC3H18, FOXO3, NFAT5, SEC24A, GPRASP2, CCAR2, ACOT9, LAS1L, RPL14, GGCT, TRMT1, CUL1, NBR1, NAT10, PIH1D1, AGO2, SLU7, KIF14, VAPA, PPP4R1, ANP32B, ZNF512, TPM3, LPP, CAPZB, PQBP1, MARS1, HDAC5, CDCA3, ZC3H15, ARFIP1, GTF2I, FTSJ3, CDC123, NDUFA10, HP1BP3, SFPQ, SAP30BP, ZMYM4, LIG1, BRF1, DNMBP, BRD2, C1orf35, LAMC1, WRNIP1, TBCE, CD2BP2, MAEA, ATP5MK, MAGI1, LARP4, RPL29, ACBD3, MBIP, RPS18, MTHFD1, USP5, USP47, RPL4, LZIC, ZBTB4, CD2AP, U2SURP, SLX9, ALDH3A2, PPP6R2, MYSM1, HOOK1, AUTS2, FAM91A1, GLO1, RBM17, MYH10, TRIP12, PDIA6, RPS19, RAB3IP, COPG2, DEPDC1B, TENT4B, MYO9B, HMGXB4, WDR18, MCM2, RACGAP1, TSPYL2, PPME1, CYLD, ZNF687, HNRNPAB, BAG6, CCDC43, HELLS, FNBP4, NRBP1, MLLT1, NOP14, CWF19L1, METTL3, CDK11B, GTPBP1, CNN2, ARGLU1, SH3GL2, MAVS, CLIC1, TAF11, ARCN1, CUX1, GTF2H2C_2, SPDL1, OSBPL8, RAD18, TYMS, INPPL1, SLF2, CHAF1B, CPNE4, DNAJA2, PEX14, RAD54L2, NFE2L1, CDKN2A, CEP55, LIN9, UBE2I, JMJD1C, RFX1, SF3A2, TMT1A, SUCLA2, PPIA, LZTS2, THOC3, PPP4R3B, KAT2A, FASN, HNRNPC, PPP2R1A, RPL10, PIK3C3, ACACA, IGBP1, PIAS4, TXNDC9, BCAR1, ADNP2, CEP350, TBK1, XPO1, RPRD2, RPL22, TMF1, HMMR, ZCCHC2, PIP4K2C, MRE11, PCID2, NFX1, GABPA, ZMYM5, KIAA1671, MNAT1, MYO6, N4BP1, SPART, RAI1, CIAPIN1, CCDC77, ZBTB12, FARSB, RBMXL1, XRN2, HNRNPU, TNRC6C, INTS9, RMI1, PRPF6, THOC7, UBE2O, TP53BP2, NUP153, FAM50A, AAK1, MATR3, EIF3I, PARG, CDV3, GRWD1, EEF1B2, DCP1B, SMC2, KRT16, NEBL, GGA3, MBTD1, TBC1D4, MED1, MTA2, ITPK1, RPS20, PNISR, TLK2, SMG7, NOP56, RUVBL2, RBM27, PRC1, ASCC3, XRCC5, RAI2, ZW10, THAP4, LSM1, NSUN2, BTAF1, IRX5, EPB41, ZC3HAV1, TTF2, RAB3GAP1, CCT3, EIF2A, CCDC124, ZNF503, OSER1, FN3KRP, CCT4, PABPC1, MICALL1, COPB2, DVL1, GLB1L2, KPNB1, NCOA7, TASOR2, SPICE1, SWAP70, HSPH1, TNIK, IGFBPL1, TBC1D5, GAK, RPS2, CAND1, GTF2F2, NUP133, ANKRD17, POC1B, SNRPA1, ABR, SPC24, HNRNPA3, CAD, YY2, KRT18, EXOSC9, TWF1, PPP6R3, KIF4A, RPL15, RPS15, DMAP1, ASF1B, STAU2, RANBP2, ODF2, RTF2, CBX3, NOL11, CDC73, KDM6B, SORBS1, IRF2BP1, PRRC2A, UTRN, DYNC2H1, CPSF2, USO1, GATAD2B, SETDB1, ZFAND5, OCRL, UBAP2, GEMIN5, RPL8, ACTN4, ARK2N, TET1, EEF1A2, GNL2, ENSA, AKAP13, MRTO4, FNDC3A, PHF3, NELFE, COPB1, RADX, ISY1, MACROH2A1, GMEB2, MARK3, TARDBP, CBX5, RNF214, USP8, CHD4, SCOC, NUCKS1, EYA3, URI1, SALL2, PCNP, BOD1L1, RAB35, E2F2, KLC4, C5orf22, TLN1, YWHAE, FBXO30, MCM7, ZBTB21, PLEKHA5, EPRS1, U2AF1, SMCR8, PDS5A, ZNF638, TFE3, ARPIN-AP3S2, DYNC1I2, TACC3, PHRF1, SNX2, AHR, STAT5B, TOPORS, ARHGEF2, KRT6B, NUP43, TEX10, NOMO2, CDIPT, SOX13, API5, TJP2, RPS6KA2, NUDCD2, HS1BP3, PCNA, RANBP9, H3C15, DKC1, NCOA2, POLD1, ZNF318, SMCHD1, GPX1, WASF2, PIAS2, SHPRH, MCCC2, KRT10, PEF1, TRMT1L, NPAT, ZNF536, AP3S1, NIFK, NUDC, HDAC1, FBL, MYBL2, BDP1, NECAP2, EIF4A1, HSPA1B, HDAC2, RAVER1, RBM26, SKP2, NEDD8-MDP1, TLE3, KIF11, CCT2, ZNHIT6, LUZP1, TFIP11, BCL7C, GTF3C4, TXNDC5, PARP12, CLASRP, KIF13B, RNPS1, PRRC2B, RIMOC1, SUPT20H, ARL3, PTPN1, AGTPBP1, NSD2, TADA3, SIPA1L1, NKRF, WASHC2C, PRP4K, STRAP, CFAP36, RP9, SH3D19, TRPS1, ACTA1, ATP6V1H, CENPE, ADD3, ARNT, PAF1, MAGOH, ADNP, ARFGAP1, MAPK9, POP7, SIRT1, YTHDC1, DST, PITX1, RC3H2, TAF9B, PCCA, PDCD5, RPS23, KPNA4, STXBP4, TAF9, CTTNBP2NL, GPRIN1, MOCS2, SYNJ1, ARL1, GIGYF2, PDLIM3, CHAF1A, SLC25A1, PPA1, SND1, NSD1, LBR, HSP90B1, TOMM22, MTA1, STAU1, IK, BUB1, MZT2A, USP28, NMT1, ANKRD52, NAP1L4, KNTC1, TUFM, RPL11, ROCK1, NAP1L1, NUP50, CNOT1, RNF10, AKAP8, MAP7D2, ACOT7, SACK1B, CLMN, STRN, TAGLN2, EEF1G, YWHAQ, UBE2M, SMG9, KLC2, PATL1, C1orf198, SDCBP, DYNLL2, NFIA, COPS7A, PPM1G, PMS1, DIP2A, MAP7D3, AATF, MYL6, PAPOLA, UBA2, RBM39, TCF20, MTR, RBM4, RPL34, HSPA1A, MPRIP, PDRG1, JPT1, CSTB, PRDX1, SPRTN, ZC3H7A, ANKLE2, PCMT1, RPS4X, SON, STIL, SLC16A1, MAP3K20, GTF2B, REXO4, MICAL3, SAFB2, RPP30, PELO, HSP90AB1, TNRC6A, SMNDC1, ARHGAP11A, CRYBG3, FXR1, ALDH1A2, WTAP, CDC7, DDX49, DCTN2, RPS28, NOLC1, LIMD1, PDLIM5, UBTF, HK1, DHX9, MKI67, CCT6A, DLG1, NUP155, PARK7, DYNC1LI2, ELL, PSMD8, TK1, RPS7, TRIM28, RTF1, APTX, H2BC5, GTPBP4, GGA1, MAP1A, FRG1, RPS14, KIAA1217, GPHN, GSE1, ZNF780A, ODF2L, RC3H1, SATB2, HAUS4, RESF1, FARP1, EIF4G1, FUBP1, EIF3D, HCFC1, KIF22, EMD, EIF5B, VIRMA, SPTAN1, SLAIN1, MLH1
